Paper: PMC6216011
Source: Rummagene, which extracts columns of genes from supplementary tables. Genes are given as human symbols even where the study used another organism, and not in the table's order.

Column: jcav09p3765.nxml--Cellular_Process
Caption: miR-34 members control an analogous set of target genes with more than 82% homology 2**1**  Main current miR-34s targets in breast cancerAXLa/ca/b/caBcl-2CD24cCDK6MET
Genes (12): MDM4, LMTK3, WNT3, WNT1, ZEB1, SIRT1, TWIST1, NOTCH4, HDAC1, HDAC7, NOTCH1, SNAI1

Column: jcav09p3765.nxml--Target_gene
Caption: miR-34 members control an analogous set of target genes with more than 82% homology 2**1**  Main current miR-34s targets in breast cancerAXLa/ca/b/caBcl-2CD24cCDK6MET
Genes (5): CD24, MET, BCL2, AXL, CDK6
